Source: Rummagene, which extracts columns of genes from supplementary tables. Genes are given as human symbols even where the study used another organism, and not in the table's order.

Genes (10): CD70, TNF, TNFSF10, TNFSF11, TNFSF13, TNFSF13B, TNFSF14, TNFSF15, TNFSF18, TNFSF4
Column: fimmu-14-1219907.pdf-0-TNFSF_Nomenclature

Genes (18): CD27, LTBR, TNFRSF10A, TNFRSF10B, TNFRSF10C, TNFRSF10D, TNFRSF11A, TNFRSF11B, TNFRSF13B, TNFRSF13C, TNFRSF14, TNFRSF17, TNFRSF18, TNFRSF1A, TNFRSF1B, TNFRSF25, TNFRSF4, TNFRSF6B
Column: fimmu-14-1219907.pdf-0-TNFRSF_Nomenclature

Paper: PMC10351606
